Paper: PMC5146873
Gene lists read by software from the paper's tables and supplementary files (Rummagene). Names were converted to human gene symbols, whatever the organism studied; row order is not kept.

Column: 13046_2016_457_MOESM1_ESM.docx-0-Gene
Genes (8): DUSP1 GAPDH HMOX1 PTGS2 SOD1 SOD2 SOD3 SPINK1
